Paper: PMC9653518
Gene lists read by software from the paper's tables and supplementary files (Rummagene). Names were converted to human gene symbols, whatever the organism studied; row order is not kept.

Column: v1.xml-TABLE_2-Gene
Genes (8): APOE, PNPLA3, PARVB, SLC2A1, LYPLAL1, SAMM50, SLC27A5, TNF

Column: v1.xml-TABLE_4-SNP
Genes (20): OXTR, NR1I2, ADCY5, FTO, PARVB, PNPLA3, UCP2, IL6, ADIPOR2, MTNR1B, SAMM50, IFNL3, SLC2A1, RETN, MERTK, GCKR, ENPP1, APOE, MTTP, LPIN1
